Gene lists read by software from the paper's tables and supplementary files (Rummagene). Names were converted to human gene symbols, whatever the organism studied; row order is not kept.

Genes (6): AHR, IL10, MUC1, MUC13, MUC2, TLR4
Column: 12915_2019_729_MOESM8_ESM.xlsx-Table_S1-Table_S1_Primers_used_in_the_present_study
Caption: RNA isolation and quantification of intestinal segments were performed as previously described [**8**]  Additional file 8: Table S1. Primers used in the study

Paper: PMC6921401
